Paper: PMC12721125 (part 26 of 164)
Source: Rummagene, which extracts columns of genes from supplementary tables. Genes are given as human symbols even where the study used another organism, and not in the table's order.

Column: peerj-13-20467-s006.xlsx-c5_go_v2023_2_Hs_symbols-Unnamed_70
Genes (1862): CDK2, TNF, MUL1, GLRX, BRAT1, EME2, KDM4C, CARD9, WFDC3, ARMCX1, BOC, TRMO, XCL1, MAP3K20, AP3S2, EXOC2, DAG1, UNC119B, CD244, PPP1R3B, FOXP1, CDKN1B, LTA, NEDD1, OPTN, CFC1, CER1, KCNK9, GCGR, NKX3-1, KRT8, SCAMP1, CDYL, KCND2, WNT9A, SMARCB1, DPCD, BCL11A, MAP3K7, STAT2, RHOD, FGF18, CKAP5, NEK6, HYAL2, NLRX1, CYP11B1, CLN5, CXCR5, NEDD4, CLDN4, IFIT1, DAB2, FCN1, POGLUT1, GRAMD4, CREB1, BNIP3, KCNJ1, PTPN2, CFI, KCNN4, CSNK2A2, ZFYVE19, B4GAT1, CHPF2, CHEK2, KIFC2, THBS1, NSMCE2, CSF3, MTOR, EBP, SYP, CLDN19, P2RY6, SIRT4, GCM1, DMTN, ATG16L1, MAPT, JAM3, IGF1R, MAFB, FGF8, CCDC136, MSH2, TNFAIP3, CPZ, NUP205, CRMP1, FTH1, SFTPA2, FABP5, TNFSF18, CD14, SHC2, DPP4, DHX9, VPS54, NABP1, CHMP2A, NLRP6, PSG9, SERPINE2, ELP3, CSTA, ARCN1, ZFHX3, PTH, NDNF, TRAK1, APMAP, ZFYVE28, PECR, TGFB2, CAPRIN2, PRKD1, BAK1, CACNG7, APP, PARVA, CACNA1D, CLEC12A, TNFRSF1A, JAK3, HSPA1B, ADRB2, MCIDAS, H4C16, CCN3, MUCL1, KCNB1, CDKN3, IRGM, RAG2, FOS, SETD1B, NR4A3, FOXN4, CYP2S1, NDUFC2, PLAAT4, PUS10, ATRAID, TEK, GEN1, BMAL1, PYGB, GP1BB, PDE8B, AGA, HS2ST1, CLEC1B, MAP2, H4C3, FANCA, FBXW5, SAR1A, CABYR, PLPP3, TRIP6, CATSPER4, HPCA, INS, MAN2B1, IHH, FUNDC2, STARD9, YEATS2, OSBPL8, TNNT2, SLC43A1, TNFSF13, BMPR1B, ATP5F1D, GRM3, SOD3, SPARC, FGR, PKD2, MT-CO1, FMO2, CRY2, SYCE2, CTSK, MRE11, BRSK2, CYP11A1, INPP5J, SCN5A, RFTN1, CD70, LSM3, APH1B, BRD8, PLPP2, NLGN2, TMA16, CASP4, ICAM1, LCN1, SRGN, ATP2A3, ACSL4, ZHX2, DOCK8, VSIR, ISL1, C9orf72, LRRC8C, PIGK, NTSR1, LILRA5, ANGPT4, EP300, TMTC4, DAPK2, CCL3, DVL2, EXTL2, PDPN, CCT8, NOS2, MARVELD2, CUL3, MFSD8, CYSLTR1, CRHBP, MORF4L1, METAP1, CACNB1, LYN, HSBP1, CSNK2B, APOA2, SIRPA, PGR, BCAS3, HUWE1, CEBPZ, SHC3, ZNF639, NR1H3, DAZAP1, CLASP1, C1QBP, CEBPG, ZDHHC21, COL7A1, FZD6, RIMOC1, FARSB, NOG, KLF4, CNTNAP1, COMP, TOMM20, CALR, PRMT6, EDN1, PMS1, SPDL1, IDH3A, GPS2, PLA2G15, PTGER4, SYT11, KCNA1, ATP13A1, FZD1, BCAN, MNAT1, MMP12, STAT3, RAB1A, FANCB, F2RL3, RBMY1A1, SCN11A, DCANP1, CFLAR, GLIPR1, NAPEPLD, L1CAM, FBP2, NELFCD, LILRB2, SLC18A1, CAPZA1, RASGRP1, RPS27L, BMI1, EEF1A1, IYD, KNG1, P2RX5, KMT2D, RPL7A, JAK2, NCEH1, HES3, KCNIP2, CYP1B1, NCOR2, EEA1, XPC, CDK16, DIO3, PYCR2, HIBADH, GALNT7, CCL8, CYP3A4, CEP120, GOLGA2, NCF1, GCLC, CCNL2, DOCK10, MYB, TRPV4, PDE1B, ARHGEF6, DUSP6, JAK1, RHOQ, EIF4B, INHBA, TRMT9B, CXCL14, KYNU, CDH2, FERRY3, SETD2, PSRC1, MAPK8IP2, TRAPPC3L, ATP2B4, SWAP70, UBE2J1, SYN1, GNA11, TSG101, CRTC2, MALT1, SLC6A14, NDUFC1, ORC4, GRIN1, SPATA22, ARPC5, DNAI3, AQP10, FGF19, ASAH2, BIRC3, APLP1, XCL2, HNF1B, SLC4A9, CYP11B2, DNAJC11, CCNB3, IDI2, CCNQ, BRME1, HAVCR2, SLC30A1, GABRG1, ATF6B, KCNIP1, METTL4, IFITM2, RYR2, PNPLA2, PGAP2, TACSTD2, AFMID, RPS4X, PPM1F, GEMIN8, KCNA2, PCK1, OR5K3, TARM1, NFIB, ASAH1, NUDT13, PDXP, DYRK4, CAMK1, DRC9, HNF4G, PHKG1, WDR43, SREBF1, PPP1CA, RIPK2, ZC3H12A, HMOX1, SPG7, CDC14A, TOR1B, RNASE3, ATG4C, NPM1, DNM1L, IP6K2, DEFA1, ERBIN, EIF4E3, BCL2L1, WDR59, NR3C2, VPS18, TBL1XR1, AP1M1, TSC2, ENTR1, SIVA1, PQBP1, CHMP1B, SNCA, PRAG1, CEP128, ANK3, MED31, SYNPO2, DOC2B, GPI, BABAM2, NPNT, EPYC, EML3, DBF4B, DDX46, COPS6, MAN2A1, CNOT7, MC2R, EXOSC5, KCNK2, NOS1, PTEN, SNRPA1, KICS2, STAT1, COQ10A, RAB8A, ENKD1, GPAM, RTN4R, ECT2, DOT1L, ATP5F1A, ATM, ALDH6A1, DET1, NCK1, IL1B, CREB5, ATR, LHX2, BATF3, FRY, PSTK, KNDC1, LIMA1, FGF1, EPX, USP17L5, CAV3, NPY, MAPK14, TLX2, SOX10, BRD9, BIRC5, CALN1, INPP5K, ATP13A2, OSR2, CLASP2, DLG5, MRPS24, EPHB3, ATP6V0C, NFATC2, GNGT1, ZC3H11A, CD2, ACSBG2, CAMKK1, GATM, CDC42SE1, IL17A, CD247, FBF1, BAZ2A, DDX54, CARMIL1, AIG1, PDX1, ALKBH6, DPM3, MBD3, CLTB, ANKS6, GNMT, HVCN1, TBX2, TBX1, GLRA3, MAP1B, RORC, GTF3C6, CHRNA7, SEMA4A, EGR1, NOS3, ATP6V1H, GBA2, SPTLC2, HLA-B, ACOX2, CARNS1, EIF2S3, IGFBP4, CDC42, MLST8, PIK3CA, EXO1, BDNF, SEC61B, GLI3, SLC1A1, PLA2G5, HEXB, ARID2, DNAJA1, APOB, SIRT1, PPARG, RACK1, DNASE1, CFHR4, PLK1, PREPL, TP53, ATMIN, JAM2, OSM, YWHAE, TYMP, RELN, FABP4, ASB2, FGF10, SELENOW, TGFB1, NETO1, CACNA2D1, CFAP73, ENOPH1, SCN3B, MBD2, S100A8, HAT1, SOX11, GP1BA, PIKFYVE, APPBP2, TMPRSS6, ATXN7L3, MAP2K5, CLDN2, CD79A, ITGA6, MSR1, DHX38, LARP1, NDUFV2, CADPS, HAAO, GABRQ, EDN3, LRRK2, CLEC9A, PLA2G2F, LGMN, CTSV, VMA22, RANGRF, ARHGAP25, GPX1, GPR20, PPM1B, IKBKG, ST8SIA6, ACSL6, GLA, TCTN3, RYR1, ASTL, PAH, STX1A, MED28, PRDM1, PRTN3, MET, F8A3, PAF1, EBAG9, C1orf210, CDR2L, SLPI, DNAJC3, NDUFA13, TYMS, KHDC1L, DYNC1LI1, CTSS, SELENOS, POTEJ, VPS33A, GJD4, FZR1, PSEN1, CCL28, MT-CO3, JPH4, PPP2CA, MRAP2, ELAC1, OPRD1, CCR5, STRA8, AMOT, TIAM1, KISS1, SMOC2, NTN4, MAPK15, NDUFS8, SLC25A12, BAG2, APOM, CTSD, LIG4, STXBP1, CHD8, EIF3A, TFRC, RAN, BCAP29, SOS2, IBTK, PSMA4, MVK, AP1S1, USP13, FASLG, CPS1, DOCK1, PRKACA, TRAT1, LRRC8A, CUL4A, MCU, NEK2, TFAP2A, ARF6, GRIN2C, GSK3B, IL10, CALCA, SRRM2, CRYZ, EIF6, NOD2, HSPA2, STAR, TNNI3, HSF1, MKKS, CATSPER3, MYH7, FGF23, JHY, PML, PRKN, PLXNA3, BMPER, PYDC2, CRISP3, ICOSLG, CHMP2B, FZD4, APCDD1, FFAR3, SORBS1, MBTPS1, KCNE4, LYST, PINK1, FBXO5, YAP1, POLR3K, MAP3K12, ADORA1, ST3GAL4, HSD17B4, CTHRC1, SLC32A1, RAD9A, WNT11, SLAMF7, KLHDC10, FBLL1, BIRC7, DMXL2, CHERP, NKX6-1, AMT, ARHGAP29, LBP, CUX2, KCNE5, ARID1B, CAMK2D, CD276, ELAVL1, ASXL3, VAMP2, CASK, MCM5, GET3, ARHGEF10L, WDR35, HOMER1, SNRNP40, ARPC4, TENT5A, HOXB1, CTNS, TNP2, HDAC6, PLCH1, CDH5, EDNRA, IRX2, SYT7, NOTCH1, RRAS2, CA12, TWF1, DDT, PARD3, TAF1L, INTU, ECM2, BRD1, CDK18, IL12RB1, SESN2, PSME2, DDX47, TYRO3, SMUG1, KLRD1, STK11, GNPDA2, PEF1, CNN2, SPPL3, HSPA9, HMGB1, GSTA4, CEBPD, IGFBP1, CLCN3, POM121L2, PUM2, HBB, ORMDL3, ESD, ST8SIA5, PLAGL2, ANTKMT, IFNA14, IRF8, CHRNA6, ARHGEF7, SIN3B, AQP2, IL1RAP, PITHD1, SMPD1, ATXN1, TAF9, BPIFC, PTPRS, PER3, CD86, APLNR, FREY1, NCKAP1, IL7R, COL13A1, FAM53B, MYO3A, HMGCS2, OCRL, SLC4A1, ARHGAP44, GRIP1, F2R, EGFR, HBEGF, POTEE, ATP6V1D, GEMIN7, MYLIP, USP45, MINK1, MRPS2, SRF, CD74, CGGBP1, RAMP2, ITGAM, TRIM44, GTF2A1L, SAPCD2, TSPO, APC, HLA-A, RELA, MLIP, FBXO6, HEYL, DNAJB13, BRSK1, GSX2, ARL2BP, EPC1, SYT15, ARHGEF18, KCTD16, CYP4F22, RPL11, FOXN3, GABARAP, PGAM5, BCL2L2, PTN, EIF4G1, SMAD1, FCER2, DCTN5, SYT10, TDRD6, CARM1, CDKN2AIP, RPL13A, NNT, BAIAP2L1, ATP12A, OGT, ACOX3, INCENP, VHL, TSPAN8, MYMK, CHST13, BOK, MAD1L1, DNM2, GTF3C5, XIAP, SLC18A2, CD109, KRT19, BAX, BET1L, STIL, ARL8A, NRIP1, ALOX5, ATP6V1E1, DHX36, CDKN1A, PDE2A, BLOC1S2, ANXA3, F7, LDAH, SVIL, ALG10B, USP10, MAGEA2B, KNTC1, CARD18, HOXA7, SLC30A9, BRAF, HTR2B, DDIT3, GPER1, ETF1, CPEB3, NTN1, RDH10, MT-ND3, ARF4, CCR6, ALPK1, PSMC2, JMJD6, RPS3A, CDO1, CLTA, RPIA, EMID1, WNT4, BANF1, BCL3, NRG1, AGO2, CCNB1, ATF2, TRIP11, DTL, CD2AP, ATP6V0D2, GRK1, LPIN1, H3-3A, KCNJ4, HOXD9, CLCN1, PLA2G1B, BAHD1, CFAP263, FERMT2, OCA2, PDE7B, TPI1, EXOC3L1, MEF2C, NBN, STX6, CLU, RFC3, CHRNB2, CR1, PTPN5, AURKA, MAGEA2, HIP1, CHODL, TRAK2, VIM, VIP, AQP1, PTAFR, LZTS2, NECTIN1, PLA2G3, CFAP47, UTP15, FEZ1, PTPN6, FCGR1A, LRP2, RYK, SEMA4F, OCLN, IL1R2, POFUT1, THAP4, LRP1, KCNJ13, HTRA3, CYP51A1, IP6K1, RBX1, PHIP, INSIG2, CD38, STON1, POLE, PTCH1, ENG, HSD11B2, SLC2A4, APOC2, CSNK1A1, WDFY3, PRKAA1, PPP1R1B, KCNJ18, MAP1S, FA2H, ATP5PB, HDAC2, APLN, GHRL, FXR1, MAD2L1, ETV4, CD40, KCNK1, MCM3, CR2, IL11, MECP2, CNKSR3, MAGI2, RAB12, MRPL45, CD3E, FOXP3, FHIT, SEMA4G, ARHGAP9, WDR3, MDM2, C15orf62, ITGB1, DOCK2, CFP, GNAT3, GRM2, KRT18, FOXO4, CFAP52, MYOG, GTF2H2, FIBIN, CHMP7, NGEF, PARP14, KCNMA1, DBN1, CMTM3, OR10G4, LCT, TNIP2, CSK, BRWD1, SYT1, RPRD1B, LTC4S, RAG1, ULBP1, GALNS, MAVS, CHRNB1, PKIG, RAD50, BARX1, PIF1, KCNJ8, CSTF1, PDGFRA, BRCA1, MXRA8, HFE, FDFT1, KLK4, DICER1, RSF1, FABP1, ASH2L, AMIGO2, IQSEC1, GRM5, MBL2, AKT3, PASD1, AIFM1, ARL6IP1, NKX6-2, SKOR2, NDUFB1, AIMP2, IL1R1, BMP4, ANXA8L1, TAF5, KLF1, BRD2, ARID1A, CD9, FER, SLC39A1, MED18, SEPTIN8, DBNDD1, H3C3, CYP26B1, CXCL13, HSP90AB1, HMGB2, DAPL1, CYP26A1, ESPL1, YBX1, CLN3, CDKN2C, MAPK7, IFNA6, GAS6, TP73, GOLPH3, CHRM3, KCNT2, TRAF6, CHRFAM7A, WAS, FGFR1, SFRP2, PROX1, MRPL53, ARHGEF40, NOL6, P2RX7, APEX2, NDUFA3, NLN, SCARB1, DPM1, RMDN3, CLC, KANK4, CLIC6, COL1A1, DCAF12L1, SLAMF6, MBD1, BST2, PLCG2, MYLK3, DOCK5, FITM2, OLFM1, SNAI2, CC2D2A, SMAD9, APOL3, FGF21, PPP3CA, CCDC88C, DEFB123, NUMA1, ANAPC1, GTF2A1, MDK, ODAD4, TLR9, SAMTOR, EMILIN1, MCM9, SUPT16H, ARL4C, ELF1, CASP14, ENAH, ATF6, NOD1, CPTP, AZU1, PKD1, NCOA3, GABRB2, CISH, CNOT8, APBA1, CITED1, HAND2, FLOT2, IL6, SNX30, AKT1, FOXA1, MAPK13, GPIHBP1, RXRB, GPSM2, TGFBR3, OR14A2, SLC35A2, CALM1, CDK5, SLC17A7, POU3F2, MRPS9, NBDY, CD44, WNK3, PLOD2, LCMT2, ANO6, NOX1, HK2, ATP5MGL, CCL4, PRDX2, PTK2B, STX4, COX7B, INPP5E, GGT5, ERBB2, CACNA2D3, GDF5, CAPRIN1, CWH43, CACNB2, SMG1, MOV10, KIF16B, WASF2, CAPG, SLC28A2, HOXC13, MRPL44, SOX1, PAK1, SMARCD2, F2, CRKL, CYP4A22, DRC7, TOMM7, FUT5, TM4SF4, AXDND1, NKD2, TWIST1, WDR77, LEF1, POLR2D, SMR3B, TYR, FAM53C, MAP2K7, PDCD10, PDGFD, UVRAG, MTHFS, RARA, HDAC9, CD46, RUVBL2, PDE12, SIRT5, FBXL6, CD209, BCAR3, LUZP1, SUV39H1, PIGG, SLC35B1, FHL5, COLEC11, SMARCAL1, AP3S1, AGTR1, SYMPK, ENC1, IMPACT, ULK1, CKS1B, DLG1, GDF11, SLC22A9, NOC2L, TASP1, CDC73, ISOC1, MTA2, NDUFB11, PLA2G4C, MKS1, ECD, IL20RA, NUP133, GPR27, CDKL3, HCK, SLC6A7, BAIAP2L2, TBR1, CYP4V2, TAMALIN, INSR, SLC46A2, SSBP1, BRK1, EFNA5, CTAGE1, SLITRK6, NTS, CDH13, SFN, MORN2, BIN1, TMBIM6, C8B, SOX2, CNGA1, RPS6, CENPI, WNT3A, KCNA3, ANGPTL4, EPHA7, NF1, ERCC2, DGKA, TNXB, TNIP1, CDK5R2, ARSB, CACNB4, PLTP, CARD11, HLA-G, INHBB, CD36, MYO6, KCNMB1, CASP7, ATP5MC2, KEAP1, HNRNPU, ATP6V1G1, MX2, TMEM65, CACNA1E, ITGAL, CD24, KDM2B, SLC38A3, SYK, UFL1, BORA, SV2A, TERF1, NMT1, DZIP1L, IGF2BP1, MYDGF, SOX18, INPP5F, USP17L17, NAA60, COPG2, AMFR, LOXL3, ATG13, PICK1, RUNX2, SP1, CASR, SMAD7, INPP1, DPY19L4, CXCL12, MCOLN2, KRT28, MED6, ZNF675, ITGB8, LAMB1, KAT2B, FGF12, KCNC2, PRNP, ANAPC10, UNC119, LAPTM5, IGF2, NIPSNAP2, MED1, TMEM102, MMP21, BTK, NAGLU, KCNG2, GATA2, ATP6V0D1, EML4, IQCF6, TOM1L2, ITGB3, GNB3, LEP, TRAM1L1, HIF1A, BAP1, AMPD3, FUT7, EPB41L3, FLNA, CYCS, APOH, SNIP1, WT1, CHRNA3, OAS3, HNRNPR, SLC1A4, SLC11A1, CBARP, TRAPPC12, HDAC8, ZBTB7A, CLDN3, TAF1, CYP46A1, CD28, MT3, MTMR4, SOX17, SCAP, WASL, HEY1, MECOM, TH, TUBGCP4, ATP2C1, CCL19, NELL1, CORO1B, CX3CL1, RUNX3, PRAP1, IFIH1, ARMCX5-GPRASP2, CALD1, SLC5A3, MBTD1, SUMO1, NOX4, SPRY3, CDK4, PARP16, RET, KPTN, SIRT6, HLA-DQA1, SLC45A2, PPARA, DHDDS, FGF9, PPP1R9B, APOA4, BCL7B, MAD2L2, ERC2, MUSK, ADPRS, SYNJ2, CRB1, IL6R, BBS4, COX11, MSH4, FGFR3, COL1A2, RAB27A, KRT6A, BAG5, NEUROD6, GDI1, GART, DBH, ESCO2, FCER1A, TAOK3, TRPM2, IL34, CXCL10, DLG4, WNT1, PER2, WTAP, BCR, HTR3C, POP1, PLEC, OR10J1, SETDB1, MCTP2, ENSA, CHRNA4, ESPN, PRKCE, CD6, SIAH3, SCP2, ANXA1, CCDC62, PRKCB, SVIP, SMAD4, PTPN11, RNF168, CGNL1, ZFP36L2, PELO, HDAC3, KLRC4-KLRK1, B9D2, KMT2E, DKC1, EVI5, CD300H, CRK, RBM15B, NUP155, TAOK2, LTF, FERMT1, CHP2, TBC1D13, NTRK2, TNFSF4, EMP1, ATP23, CASP6, CDC42EP3, FCGR3A, CSNK1E, KLRK1, SPTBN4, KCNK18, TCAF2, HTR2A, BAAT, DACT1, HPS4, HAUS3, GARS1, CALB1, CIT, FOXC2, CNOT6L, SIN3A, DRAXIN, SMO, SLC4A3, PNLDC1, GOLGA8N, TRMT10A, GFAP, CCL24, STX10, C1QTNF3, ANGPT1, AP2A1, AQP5, CEP43, SEC31A, PTS, CCR2, BRPF3, KCNK5, LRRC38, SEPHS1, BCAT1, SNCG, CRACR2A, APPL1, CDK5RAP2, CX3CR1, ARHGAP22, EIF2AK2, UNC13D, BTG1, HCRT, CYP4F12, ST3GAL6, PMM1, LRRC27, PIEZO1, NLGN4X, WNT5A, MTX1, SRI, AP1S2, SLC22A4, PSMF1, RAD51, PRDM16, CCL21, ATG2A, CDCA8, TMSB15B, DNAAF6, GSTP1, MYL11, DRG1, PYCARD, G6PC1, DNAAF1, SPP1, TFR2, NOP53, CHRD, CHGA, BCL9L, ZNF366, CRTC1, GLDC, CLDN5, CEBPA, SP100, KCNQ1, AKT1S1, NFE2L2, BHLHE23, DIPK2A, PIDD1, CASC3, PARPBP, SELENOK, ADH1C, ATP2B2, GIP, JMJD1C, C2CD4B, PPP2R2B, BCL2L10, RNF19A, PUS1, HPGD, PIGQ, METTL8, AVP, ARRB2, CELF4, AMN, ATP1A3, BAZ1B, EXOG, DLGAP3, ZP3, NPHP4, HSPA1A, IL36R, RAP2B, PAFAH1B1, BRD7, NAA20, ROCK1, BSCL2, DRD3, ZFP36, LHCGR, B3GALT1, RPS19, POU4F3, PRKCD, DMAP1, PKP2, BLOC1S3, APOC3, VDR, KRT81, WNT9B, HEMK1, BTN2A2, BICD1, RNF31, CXCL9, EOMES, ECPAS, RPL18, H2BC6, TBC1D10B, PGLYRP2, PARK7, ZBTB7B, KDR, DLL1, HLA-F, RNF146, USP14, COPS8, ARNT, PARP6, XRCC5, BDKRB2, EMP2, PLPP6, NFYC, PIERCE2, PPP1R15B, RGS19, STAU2, ITCH, HLF, GRIK3, CYTIP, PDE4B, ATP6AP2, COLGALT2, SATB1, PLA2G10, PEA15, GBA1, CENPF, NECAB1, P2RX6, DPF1, LANCL1, E2F1, RDX, HSCB, TMED9, NBL1, SEC31B, PFN2, SURF4, IL22, RAB11FIP2, CDY2A, H3-3B, FRMD4B, ATP1A2, SLC47A1, NPAS4, SLC24A1, CHRM2, ASPNAT, DARS2, GNAI2, NUP93, IL12RB2, CCNK, CFAP206, PRKCQ, KIR2DL4, GNPAT, GABRE, EXOSC9, KMO, DLAT, CXCL3, FXN, RALA, GSDMD, NHERF1, HES5, NDUFS3, GJA5, WRAP53, NIPBL, PSAT1, KIF13A, NUF2, SNAP23, ALPP, COL3A1, DCUN1D3, TREM2, ARHGDIA, DCTN1, EFEMP2, ARAP3, RAB11A, BATF, MRGBP, GPC3, RBP4, ATP1A4, LAMP2, TGFBRAP1, GABRA6, CGN, RC3H1, CD300A, ARHGEF19, FSTL3, CBLB, NR0B2, IFNB1, XBP1, OR11H7, CCT4, MCCC1, CSHL1, IRF2BPL, AKIRIN2, CALHM1, UST, CHMP4C, IGSF9, EIF2S1, NLRP3, UGGT1, NEUROD1, CAPN2, P4HB, CCL5, APLF, TNNC1, BHLHE40, DOCK11, PHLPP2, DLX2, PPP1R15A, CFAP53, GALR2, IFT57, CEP131, PSMD2, MYH6, CRH, IAPP, MYO18A, CAPN15, APOL2, FOXE1, C11orf97, HSF2BP, DOCK3, SLC7A8, PIK3CG, ZP2, CHMP4B, AVPR1B, CDKL5, CDY2B, LIN9, TPR, MSX2, LRBA, LAG3, LSM14A, GRPEL1, H3C14, MMP9, IGF1, KRT71, DEFB106A, EIF2AK3, FLOT1, HECTD4, FHDC1, IER3, CTDP1, RFFL, TNFAIP6, KRTAP26-1, G6PD, BMP7

Column: peerj-13-20467-s006.xlsx-c5_go_v2023_2_Hs_symbols-Unnamed_71
Genes (1860): SLX4, CSNK1A1, MORN3, NKX2-5, AVPR1B, CNTN1, FLOT2, SLC39A10, PF4, TUNAR, CCL3L1, PM20D2, NDUFB2, EIF4G1, ARTN, IL20RB, SLC23A1, CYP4F12, DEFB124, CCDC42, IL10, FOXJ1, KANSL1, NOS3, DRD1, H4C2, TGM2, NPPA, PCLO, GJC2, MSL1, KRT1, GRAMD4, STX1A, PAPPA2, PHOSPHO1, CBS, BTBD10, IL40, SPRR2A, MAP3K20, CD40, KLF10, NUP153, CACUL1, IGF2, VAMP3, HEG1, ANP32B, BCL3, PTPRC, BLNK, EIF4G2, STK3, CLTA, PSMD3, CDH6, CD81, ATP2C2, RFC4, APP, SOX4, TOLLIP, KIF20A, SYCE3, VAMP2, CD151, ATAD5, L3MBTL1, MAPT, DAB2IP, CAP1, DPH3, GNS, DNM3, IFNG, CTAGE15, CALY, AGTR2, PPP3CB, CSNK1A1L, VMA12, C1orf115, FCF1, NEUROG1, ULBP2, POLR1F, MEPCE, PDGFRA, PNKP, CCN1, KLRC4-KLRK1, STX1B, PIGS, DGKB, NKX6-3, EIF2S3B, IDO1, HDAC2, H3C15, RGN, DDX56, NOTCH1, CAMK1D, PDE4DIP, NEDD4L, CARMIL1, CCK, MYB, COMMD7, CBL, ARID2, ATP5MJ, ING1, CACNG3, BMF, BSPH1, DOCK4, NEK2, XRCC1, EML4, MRGBP, UCK1, MYOM2, ISYNA1, STYXL1, PARVB, ARF5, SLA2, OLA1, CLDN20, INPP5K, CHCHD2, CD27, PICALM, CRCP, KCNIP2, CCNB2, EMP2, RAD51AP1, RAP2C, IFT140, NR4A3, CTPS1, CHEK1, PLPP3, RYR3, KCNG3, STC1, SNW1, GBF1, COL22A1, POFUT3, DKK1, EGF, RBMY1B, PDK2, MT-ND4, SOX5, SLC35A3, ARFGAP1, EDN2, ANKK1, TOMM7, CTSH, RFK, ARHGEF26, FCER1G, RNF220, AKR1A1, GALNT8, KIF1B, CCL26, FREM1, ENKD1, GPAT2, CALCR, PDE4D, CRTC3, CLTC, CLEC4E, HMGCS2, CHST14, SMG5, TSPAN8, SHD, RGCC, SLC6A1, SNRNP200, ATP5MC3, CD2BP2, NAT8, PLCH2, KCNMA1, IL2, FRZB, HIP1R, NETO2, TBPL1, PRDX2, GHRL, ATG4D, DPP4, PPP2R2C, NTN4, CDKN1A, POLE2, ROBO2, FHOD3, RSAD2, BMX, GOLGA4, RAB6A, PCBD1, BCL6, MESP1, ATG101, ST3GAL4, SLC6A15, TMEM17, NF1, RMDN1, NLGN1, EPHX2, STRADA, PHKG2, XRN2, ACSF2, DGKQ, CHAD, FOLR3, IL1B, SEPTIN12, AOC3, DVL3, PNKD, CASS4, TRAPPC6A, USP15, SNX4, EDNRB, HYAL3, CPAP, KCNA3, PRMT7, TMEM14A, LRRK2, CSF1, HLX, ERLIN1, SEMA4B, TSKU, HTR2C, SETDB2, CCR6, GFI1B, DIRAS1, DOCK2, DAAM2, FLT4, HFE, ARL8B, NRG3, C1QC, SYP, RIMS1, CD3G, HSD11B1, HMOX1, HES1, LATS1, SERPINA5, SCFD1, CHRM1, ITPK1, CLRN1, HSPA2, NCK2, RAC1, APOL3, EDNRA, H3-3B, PTGS2, NUDT19, ELAVL1, SRPK1, FRMD6, FANCG, EVL, HRNR, CST7, HOXA1, IL17F, CSTB, CYP4F3, ALOX5AP, RHBDD1, PPP1R2, NLRP6, SLAMF1, RXRA, DMAP1, PLD4, RNF19B, FCN3, GSTA5, CCR2, MEN1, ENDOG, ZFP36L1, TDRD7, MAD2L1BP, HS3ST1, EVI5L, BCO2, TRAF4, MNAT1, CUL4B, IP6K2, KLHL31, PSEN1, EPB41L3, DYNC1H1, LIPE, CYP3A5, ARL3, GTPBP3, COPZ1, PRMT5, SREBF2, NFATC3, CYP26C1, SLC17A5, FDPS, MAP10, SREBF1, WSCD1, RALA, MEGF11, MSH5, RBM20, TRAM2, ATP5F1E, DLG2, BATF, TREH, FZR1, SAV1, CRTAM, CLTB, AKT2, CFLAR, CEACAM1, EPHB4, IFNA16, OR51E2, DST, BRINP1, LUZP1, ADSS2, TSPO, CLOCK, KIF9, LCE3A, SCN5A, MPC1, SLC6A8, GAB2, TBX21, BHLHE40, HSPB1, MT-CYB, USP17L18, BCCIP, CLSTN1, AP1S2, MAPKAPK2, SP1, MSTN, PLEK, KCNK9, JMJD6, JAK3, KCNN2, CAMK1, TEK, SRC, IHH, CXCL16, HK3, PAK2, SLC15A4, BMP2, F2, KRT71, CHRNA7, STON2, MAP3K5, OGT, MEF2C, STAT5B, DRG2, TOR2A, FZD5, FLCN, NEGR1, RNASE6, WNT4, SYT17, SLC43A2, XRN1, TSPAN14, FFAR4, PQBP1, CPB2, CXCL12, PLEC, EIF3D, PTPN1, NOP53, TFF2, TNFRSF8, GRK5, BMAL2, USP9X, ATF2, CALM1, ZDHHC3, RAC3, PPP1R15B, KLK5, CHRD, TRMU, MYSM1, PLA2G4A, BCR, IRAK1, COLEC12, ZPBP2, IRX3, ANGPTL6, IDH3B, GCLM, SUPT6H, KRT8, APOA5, CAPN3, BATF2, POLRMT, NGFR, PARP6, EREG, RET, APLF, SIRPA, MYMX, BOLA1, AIRE, TK1, ATP1A1, RBM11, CFAP97D1, NKAP, ATG12, LRRC8D, RIPK1, HGSNAT, SIRT4, PGLYRP3, NELFE, GART, BIRC5, NSMCE2, ENTR1, MYL6, RXRG, OAS1, PARK7, RC3H2, TENT5B, SLC17A8, MINAR1, CHRNA9, AXIN1, TBC1D10C, SMO, IL6, WNT9B, XKR4, PTPMT1, TOMM70, CCL21, FGF10, JAK2, EGR1, DAPK3, BMP10, FABP1, DLG1, SYT7, SV2A, KDELR1, ERCC8, LPL, BMPR1A, NCOA1, PLEKHA1, ARHGAP42, MRPL46, PHF23, GPER1, FRYL, UGGT2, RPL18A, DHX40, MCMDC2, STRA6, BRD1, CXCL5, BRDT, SMAD6, CFAP221, OVOL2, COMP, HLA-G, OTOP1, ATXN3, FABP12, CYP4X1, GLMN, CDC42EP4, ARHGEF10, ATXN1L, CNTNAP2, MAGED2, MAPK1, ZAP70, DACT1, CTDSPL2, ARMC8, PLEKHA8, CD47, NEUROD1, OSBPL7, CLEC5A, KRT6B, ANAPC11, FEN1, KRTAP27-1, CD59, CLASP2, LIAS, IMMP1L, ZMPSTE24, PLXDC1, YAP1, DNAJB2, EHD1, MTRR, TSLP, HMGB2, SLC1A2, PPIA, HIBCH, IL13RA1, PKDCC, HAUS1, LSM4, DAG1, STARD3, IL13, CBFA2T3, COXFA4, INCA1, GM2A, CD44, PTPN3, PRRX1, HSD17B6, ING2, PAIP2, FZD9, VTCN1, DYRK1B, USO1, ATG14, VPS33B, USP17L2, CAV1, H2BC7, CYP1A1, POU5F1, MGP, PDE9A, CEP162, PLA2G3, CSDC2, NOS1AP, FIG4, ATF3, CUBN, INAVA, SNRNP70, NDUFC2, CEP85, CREM, CYP46A1, VPS35, INSC, NSMCE3, CYP7B1, CLK1, NUP210, HAND2, NETO1, DIS3, NUP98, ENPP7, FAH, BCL7C, DNAJC4, BLOC1S4, CAPN2, APOC2, MYD88, ILK, SCN7A, FBXO7, CYP4V2, HSPA5, WDR24, CTNNB1, IGFBP2, TBX15, CITED2, EXOC3, EGLN2, SEL1L, OLIG1, ACOXL, VDAC1, ATP6V0D2, ARID1B, PLS1, KCNA4, CERT1, LHX3, SMARCD3, MRPL45, TREM2, RAD54B, HSD3B1, ITGA3, KIFC3, AQP11, GABRG1, PSMA6, DCAF13, KCNJ2, STAC, GRIN2A, TMEM259, TAOK1, CYBA, NOD2, INPP4A, SCN1A, CNN3, RAB7B, DHX36, LMBRD1, IL22RA1, BMPR2, KDM1A, CACNA1E, DDC, PSMD1, SETX, GLRA1, FBXO10, CDA, CHMP3, CENPS, EXOSC1, HIF1AN, STX11, HACL2, LPCAT3, VCAM1, G6PC2, SHARPIN, ADRA2A, HGS, NUDT15, GEMIN8, NAT9, PDZK1, SRSF10, ALMS1, CCL5, EFR3A, NDUFB10, TRARG1, MAN2B2, DBNDD2, ATP6V0A1, CENPK, IL1A, ATP2A2, SLC5A5, CDK19, EOGT, KCNJ5, CNIH4, ARHGEF5, PLK3, CGA, FBXO4, TIAM2, KCNA2, TMEM67, HS6ST1, PIP4K2A, ATP13A2, DOLK, TPX2, NMT2, H3C4, BRAF, DNAAF19, CDH5, CR2, EVPL, PPP3CA, ORMDL3, TBX3, NDUFV3, MYOC, PTPN11, RPL14, CBLC, CD74, LARGE1, PARP9, RLBP1, SYK, EDEM1, GABRG2, PPP2CB, WDR43, BAG1, WDR45, ALS2, FNDC4, ARHGAP26, CASP3, STATH, SYNJ1, CCT2, SYT9, FMO4, PARP1, TNIP3, HNRNPU, KCNIP4, KCNE5, RNF4, OR11L1, UBASH3B, RAB44, CEL, SOD1, OPRK1, TGFB1, SORBS1, FOXA1, ANXA1, SIN3A, TYRO3, ATP1A4, KLF13, SHANK3, WBP2, SCN4B, COPS9, H4C4, NECAB2, CALB2, RBPJ, TUBGCP5, INPP5D, BCL10, ATOH1, CD300A, CCL3, CHST1, MALT1, DNTTIP2, PTGIS, CMA1, PRKAR1A, CXCL9, EDIL3, FOXF1, PLAAT5, EPHX1, ERBB3, CASP7, COL14A1, STAT1, DYNC2H1, NDST1, GDF9, KDR, EXTL3, LIMCH1, BACH1, GNB4, IFT80, EIF2AK4, ARPC5, WWTR1, MEI4, WNT7B, GBA1, ROR1, LANCL2, ANKH, PYCR3, HSPA8, GLRB, TBX18, DRD2, COQ10B, CDK2AP1, CHD3, WDR19, PGP, RTN4RL1, TFAP2B, HENMT1, DUSP10, HES4, HTR1B, DOCK11, PPARA, EPHB6, FGFR2, ATP1A3, ARHGDIB, ZC3H11B, LLGL1, APOC3, CXCL10, MORC2, FAM91A1, KMT5B, CALM2, CASP8, APOM, KLHL22, HCLS1, HTR3D, BOC, PRELID1, BARX2, RAB23, APOBEC1, DAGLA, IL17RD, CSNK2B, THBS4, SALL1, MAPK3, POU4F1, PRDX3, OSBP, BST2, SLC38A4, CACNG8, TAOK3, NOTCH2, CAMKK2, CCDC116, AIM2, FAM120B, SLC1A1, DENND2B, SQSTM1, MAP3K13, LNPEP, SLC22A5, PTK2B, SHC3, FGF7, CD2AP, ESR1, ATP5PF, ARHGAP24, C2CD2L, CHMP4B, GABRR1, CDYL, FLRT2, IL33, FOSL2, KIT, NOX5, BASP1, LARP7, DVL1, ZNF592, ATP6V1E2, FGFR4, CSN1S1, GDF11, SOX11, PPARGC1A, C8G, EIF2S1, CLEC7A, KLF7, FXR2, PROX1, POGLUT1, RAB15, APOB, DLD, PGR, PPP1R3C, PKP2, SNCA, MAP2K5, EPB41L5, USP14, POLB, CELF5, GABRB3, CDC14A, MAGEL2, IL1R1, NAA25, TRIM32, PDCD10, AP2A1, CHORDC1, CDH2, CYP11B2, CHRNB2, PPARG, EIF4E, SYT1, TAP2, MAP2K7, NPY1R, IL23A, MLXIPL, FCN1, GPATCH1, MRPL54, PNLIP, PLK1, P2RX7, IFIT2, CDY2B, PEX5L, MRPS25, GNAZ, BANK1, TAF7, GRIN2D, BNIP2, BCS1L, HSF1, YBX3, PSMC3, DCTN6, ZBTB20, MMP9, CDKN2C, GCSAM, SEPHS2, DRC9, ATMIN, METAP1D, CASP9, AP1M2, GTF3C6, VEZF1, EMILIN2, LRP4, HCN1, PRKCE, PBX1, ITGB1, ARRDC1, MAGEC2, SCN8A, ZZZ3, BTRC, APPL1, ADTRP, PIWIL1, SP100, ETV5, RAB27B, KCTD8, TRMT1, CD33, MC3R, CCR3, LMNA, ZMYND8, RXFP1, CHMP2B, PTPN6, MICA, C8orf44-SGK3, LAMTOR4, FES, CHMP4C, KIF20B, FEZF2, CACNA2D2, DYRK3, DCC, FGF2, PTEN, ITPKA, PDPK1, RPS3, ITGAV, PTGER4, KRIT1, CCND1, IL1RN, BIRC7, SLC66A1, EID3, GDE1, CNOT9, LILRB1, MAPK8, CDC6, PTGDR, SMAD7, CNOT7, BRCA1, PJA2, MCOLN3, MBTPS2, CHRNB3, MTPN, SCRIB, OPN3, DEFB106B, RUVBL1, NRP1, CORO1A, PRKDC, BHLHE41, PLA2G5, STXBP1, EMILIN1, CRISPLD2, WNT3A, ASZ1, EPHB1, RAE1, CSNK2A1, MIF, BARHL2, CLEC4M, CPAMD8, KCND3, IGF2BP2, SLC8A1, VEGFC, ZNRF3, ATP2B1, NUB1, BCL2L13, APOA4, RBM22, ATP5F1A, NLGN4Y, CDKL5, MIF4GD, BORCS8-MEF2B, DPM2, FTSJ1, NTRK1, RYR2, ARMCX3, COLEC10, TMEM18, APELA, SPX, FBXW11, WNK1, AP3S2, NUMA1, SLC25A13, BMAL1, SLC27A1, PBRM1, NEFL, CCR7, APTX, RAD50, C15orf62, MAML1, BICD1, CHP1, DUSP7, CLC, ARHGEF7, TASOR, TRAPPC13, NRCAM, APOA1, DEFA1B, CYP4F2, GAA, CARD8, DCAF12L2, IRS1, RNF8, COX7B2, LYAR, GGT6, SPTBN5, CRHBP, BRK1, NAGLU, GHITM, BACE1, CRKL, GOLGA2, MED4, HTD2, ARHGEF19, NR1D1, LAMP1, NOG, CEPT1, MC1R, ANTKMT, FEM1B, MCM4, LPO, LRRC8B, CLDN34, DNAAF4, CASP2, PLEKHM3, AUTS2, BRD4, DOHH, ITGBL1, AREG, EXOSC3, ANXA3, HTRA4, NUP107, ARL6, NLRC3, GLI3, CACNA2D4, CDH1, CFAP52, MRPS21, CX3CL1, ADH4, IER3, ATP6V1A, ISL1, CAPRIN2, NPSR1, KDM5B, THY1, CHRNA6, CELF3, MDM2, BBS1, PYGL, SINHCAF, DAPK1, HLA-B, KCNJ14, GOLGA8O, CFAP54, TNFSF14, PLA2G1B, HMBOX1, SLC1A5, LRRC52, FCN2, ALDOA, RELN, CYP26B1, RELT, CALCOCO2, NOL3, SH2B2, PPARD, CDK5RAP1, PSME3, NFIB, ALDH1A2, BBS4, SFTPB, DCTPP1, PAX2, USP16, SPP2, KCNMB1, SELP, RNF207, ANXA4, BCL2, CARD9, APBB2, MMRN2, ELAC2, SOX3, CAMSAP1, PTX3, MDK, YTHDC1, CLEC3B, TRMT10B, ERC1, ARHGEF2, SYT11, HK1, SLC6A3, WASF3, IL1RAPL1, SFRP1, PTRH1, CAPZA2, MSX1, SESN2, PLOD3, MAP1LC3A, ATP5IF1, NOP9, HIPK2, CRB2, PNPLA3, CES1, KATNB1, NDUFC2-KCTD14, LAMP3, TERF2, ERFE, GRIP2, ERCC3, UCP3, TBC1D10A, STING1, PIERCE1, CDC14B, IFNA7, PRB3, CD53, PIK3CG, LOC102724560, JUN, RAB3D, MYOCD, NDUFA7, DIAPH1, ARHGAP6, TRIL, MCCC2, NARS1, DRD5, UBE2J2, F2RL1, GDF15, CD70, PMS2, HLA-C, CLIP1, ECE1, AP2M1, LOX, RPS7, ATP6AP2, CSK, SCART1, MDFI, CADPS2, DDB1, CELSR2, ZP3, IL4, CDC20, PIGL, TRPV4, CHMP2A, SESN3, ARF6, RREB1, BCAR1, BSCL2, TACSTD2, CRHR1, ESPNL, TRAF7, ITGB1BP1, ASB4, KDM5A, APAF1, LYPD4, CD28, ATXN7L3, SFN, DNAH1, ITGAM, ST8SIA6, KMT5A, KL, SAR1B, NCSTN, GPR35, PIAS3, BMP6, TESC, SRF, CSTF2, GABRA5, ELAVL4, CLDN1, HOXD10, EIF6, AURKA, APBA2, PIK3C2A, TLR2, OR5K4, GOLPH3L, LAMA2, ALOX12B, HSPA1B, EIF3B, CFAP53, NPM1, MT-CO2, CTTN, DDX47, IL1RAPL2, CCN3, LRRC8A, SNAI1, SUZ12, CAPRIN1, SLC2A2, WT1, GABARAPL2, DACT3, SMAD3, MMP13, ITCH, DPY19L3, TIE1, MET, NAA80, MEF2A, PROK1, RAD51, SOS1, NIPBL, KCNH1, ATG16L2, FER1L5, CLEC4C, LAMB3, GPLD1, C3, EIF4A3, KCNK2, PTPRA, NTSR1, CHMP5, TLNRD1, SEPTIN2, MMP12, HSBP1, CLYBL, FOXP3, GRB2, ASAH1, CDCA5, HERC1, SEMA5A, LPGAT1, F2R, PTCH1, LOXL2, REN, MYO3B, PDIA3, SLPI, FADS1, VIPR2, CEBPE, MCM2, GRIN1, CEBPA, CYLD, ANAPC10, WDR36, ZSWIM2, HLA-DQA2, POP4, EHMT2, SENP2, TICAM1, GTF2A1L, PPT1, CD79B, AGPAT1, FGF9, MGST1, SPN, GABRE, TNFSF4, TNFRSF1B, HNF4A, KRT82, SEC14L2, SNRPA1, FRMD4B, PRICKLE1, MTX2, TMSB15C, AP4B1, DNAJA1, ANGPT4, APPL2, GP5, ATP6V1B1, CSRP3, HRC, RASGRP1, XCL1, POTEF, SLC2A1, AVPR1A, CX3CR1, BTG2, CCM2, PRKCD, TAF2, MINDY1, CCT5, CLIP3, NEK7, PTPN9, CNGA2, ALKBH7, BOD1, YES1, FRS2, GPAA1, MAGED1, POLR2G, BCAP31, FYN, ROCK2, NAF1, CAMK2G, PPP1CB, GET4, SLC35B2, FASLG, ATP6V1H, ACSL5, ZGPAT, GATA2, PLIN2, SCARB1, FERMT1, TAF9B, EXD2, RACK1, CAAP1, HOXB2, REXO1, PIK3CB, KLRK1, TRIM15, ITGB2, PYCARD, TAF6, CDR2L, YEATS4, CHRM3, OMA1, BRSK1, GHSR, ATP8B1, MAGEA2B, IFITM3, SGCD, ARL4D, CDKN2D, NUBPL, CKS2, PTPRS, TRIM16, BAG2, IDH1, MAD2L1, APLP1, APOE, DIP2B, TNNT3, FUT6, DDX5, AQP3, IL12A, CD3E, NUP62, ATP1B1, BAIAP2, DMTN, CPA1, CASK, HGF, FUT8, ATR, DNAI4, CXCL14, YY1, NAIF1, CLCF1, RARA, GNA13, EDN1, FZD7, BAK1, PLXNA4, AMIGO3, DHCR24, DNASE1L3, TBC1D24, S100A9, DNM1L, CARMIL2, FGF21, IRGM, ARNT, JAM3, EXOSC6, SAMHD1, NOD1, GLB1, CYP11B1, FYB1, MCM6, ARMCX2, EGFR, NMT1, CSGALNACT1, MAP2, SEMA4G, IGF1, FURIN, CCDC51, CDK6, SEMA3A, DIO2, FCGR2B, TMEM182, LCTL, TRAK2, MOB4, ATP6V0E1, NCBP1, FHOD1, AURKAIP1, AMN1, DAB2, SDE2, CHI3L1, RPS4X, UBAP1, HTR3A, IGF2R, SNRPB, APLP2, MYH7, ATG5, MTMR6, CRYM, GPM6B, BAX, PRKAA1, FAM9A, SLC30A10, ZBTB16, STX7, SLC18A2, EP300, ARRB1, NFKB1, TFIP11, KCNG1, CLASP1, CCNB1, CANT1, DYRK2, TYRP1, NABP2, KCNQ1, GLI1, SPTBN1, KRT72, WDR48, PCK2, RAB21, TEX14, RPS5, USH1G, HSPA1A, CLDN3, TAFA3, DBR1, TBX1, TRPC5, MAG, SLC9B2, INS-IGF2, MECP2, EXOC1, HTT, GRN, DNALI1, CLN3, NDUFS4, GNGT2, ITGA2, ATP6V1F, AGO2, HPN, EFNA5, SLC4A1, HRAS, PURA, BCAT1, BUB1B, HIF1A, EPHA2, SYN1, BAP1, DPF2, PAK1, NCAN, APLNR, RPL7L1, UQCC2, PIGH, NF2, CD24, MRNIP, NR1H2, CDH3, GCN1, CDC42BPA, PIP5K1C, ELF3, ARL13B, IRS2, GPR68, PEX19, NLGN3, SCIMP, EGR3, WHRN, BDNF, EPPIN, CXCL13, FOXA2, YJU2, RAB19, CRTC2, CYB5A, UFL1, SLC18A3, ACSM1, GPR132, TGFBR1, CD200R1, TFRC, SOX18, CACNA1F, PKD2, KIR3DL1, TCAF2, RAB10, USP22, PDE6B, ARC, TBC1D14, OR10G6, ZC3H12B, AQR, PGAP3, PTBP2, VAMP5, DBN1, ARPC5L, CFC1B, STAU1, SMC5, ATP6V1G2, BTN1A1, CIB1, PXN, MAPRE1, LPA, LEP, XDH, GOT1, ZNF830, RBP4, GRIK4, CEP135, IL27RA, GPM6A, RB1, LGALS13, AURKB, PANK2, HERPUD1, RBCK1, GCH1, CXCL11, CLCN2, SGF29, SLC9A1, PDCD6IP, MED7, DBNL, CHUK, BIRC2, ISLR2, CGAS, DSC2, RC3H1, FERMT2, CYB5R1, ATP6V0D1, P4HTM, AGO3, TNFRSF13B, INS, PUS3, HEYL, ARHGEF11, BCDIN3D, HSPA1L, TNF, EPN2, SYVN1, CBLN1, MYOD1, CIDEA, RPL23, BDH2, AKR1B1, SYTL4, HCFC1, GPRASP3, AP1S3, GRPEL2, INTU, SPDYA, FOS, CDK2, B3GALT2, CATSPER4, RPRD2, HP1BP3, SNX3, HIPK1, HAUS4, LBH, TGIF1, KCNC3, MAGEF1, AXIN2, HEY2, CHRDL1, PENK, SEC31B, JAK1, DNAJC16, PID1, EEF2, PGRMC1, KCNB1, CCL2, CA14, MZB1, P2RX6, LAMTOR1, DCANP1, SYNJ2BP, SPI1, PFKFB2, IL15, ELN, AMHR2, NEO1, MED19, FANCD2, SERPINA1, BSN, GOLGA6A, WFDC5, CPEB4, CYP1B1, RTP1, DROSHA, OR14C36, LAPTM5, TNNT2, RNF41, DNAJA3, GPI, DACT2, MAP4, HLA-DPA1, HCRTR2, TUSC2, FBXO5, PLCG2, ACOX3, ICAM2, AMOTL1, EQTN, NXNL1, GSK3B, MCC, WNT5A, SLC24A2, CTCFL, CYSLTR1, YRDC, CACNB3, MAD2L2, CDK1, SRGN, WNT11, ATP13A1
